Source: Rummagene, which extracts columns of genes from supplementary tables. Genes are given as human symbols even where the study used another organism, and not in the table's order.

Genes (9): MMP3, CYBA, TLR4, GAPDH, MMP8, NCF1, TLR2, IL10, IL6
Column: 12974_2019_Article_1649.nxml--Gene
Caption: and mouse brain tissue was extracted using TRIzol reagent (Invitrogen, CA, USA). For RT-PCR, **1**  Primer sequences used for PCRTNF-αiNOSIL-1βIL-6IL-10MMP-3MMP-8p47phoxp67phoxgp91phoxp22phoxTLR2TLR4GAPDH

Paper: PMC6888927
